Paper: PMC8206348
Gene lists read by software from the paper's tables and supplementary files (Rummagene). Names were converted to human gene symbols, whatever the organism studied; row order is not kept.

Column: 41467_2021_23934_MOESM6_ESM.xlsx-Fig_7c-Figure_7c
Genes (7): ACTB ALDOA B2M GAPDH LDHA PGK1 RPL19
